Paper: PMC5688663 (part 4 of 8)
Source: Rummagene, which extracts columns of genes from supplementary tables. Genes are given as human symbols even where the study used another organism, and not in the table's order.

Column: 13059_2017_1349_MOESM3_ESM.xlsx-xCell_signatures_txt-Unnamed_33
Caption: and innate immunity cells, hematopoietic progenitors, epithelial cells, and extracellular matrix cells (Additional file **3**)  The 489 cell type gene signatures. (XLSX 417 kb)
Genes (176): AAK1, ABCF2, ABTB2, AGAP2, AGFG1, AGK, AKR1C4, AMOTL2, AMZ2, AP1M2, ARHGAP15, ARPP21, ASTE1, BAG2, BCL2L10, BUB3, C5, C8A, CAT, CCL24, CDC14A, CDO1, CFI, CGRRF1, CLIP1, COPS2, CORO7, CUEDC2, DAPK2, DCC, DEF8, DENND1A, DLEC1, DMAC2, DNASE2B, EBF2, EMCN, EMILIN1, FAM107A, FBXL7, FCN2, FGF12, FGF14, FGF6, FGFR1, FOXD1, FRS3, FST, GDF9, GMNN, GMPR, GNL3, GPR4, GRM7, GSG1, GZMM, H2AX, HAO2, HAS1, HCK, HDAC1, HDAC5, HLCS, HOXB3, HRH4, IDUA, IFIT2, IFNG, IL21R, IL26, IL2RA, IL4, JRK, KIAA1614, KIF22, KLRG1, KRT16, KRT6C, LAMP1, LAX1, LILRA2, LRIG2, MAN2A2, MARCO, MC4R, MGMT, MIOS, MLLT3, MMP19, MNAT1, MOCS2, MPZL2, MSR1, MTHFR, MTO1, MUC6, MYH6, MYL2, MYO1F, MYO9B, MYOG, NARS1, NCK1, NDUFB3, NDUFB6, NDUFC2, NOTCH4, NPY5R, NR2F2, NUMB, OMD, OXTR, P2RX1, PCDH12, PCDHGC3, PLXNA2, PODNL1, POLQ, POLR2A, POU2F1, PRDX1, PRKCB, PSMB7, PSMD9, PTPN6, PTTG1, PZP, QRSL1, RAE1, RANGAP1, RASIP1, RBM19, RFC2, RNASE3, RNGTT, RRM2, RUSF1, S100A14, S100A2, S100A9, SCAMP1, SDHB, SGSM2, SH2D1A, SHANK1, SIGLEC1, SIRPG, SLC18A2, SLC25A14, SLC35A2, SLC38A3, SLTM, SNX3, SPEG, SPIB, SPINT1, STIL, STUB1, STX18, SYPL1, TBC1D16, TERT, TEX264, TFAP4, TMEM50A, TNFSF18, TRA2B, TRADD, TRAF3IP3, TRAT1, TREM1, TREML2, TTLL4, TYROBP, UBE2D1, USP5

Column: 13059_2017_1349_MOESM3_ESM.xlsx-xCell_signatures_txt-Unnamed_34
Caption: and innate immunity cells, hematopoietic progenitors, epithelial cells, and extracellular matrix cells (Additional file **3**)  The 489 cell type gene signatures. (XLSX 417 kb)
Genes (175): ABCA6, AFTPH, AMZ2, ARHGAP17, ARHGAP33, BAG2, BTNL8, C1orf116, C8A, C8G, CCL4, CCL7, CCR9, CD84, CEBPA, CNKSR1, CPB2, DLEC1, DNAI2, DNAJB14, DPEP2, DPP6, DSTN, DYNC2I1, ECD, EMCN, EPCAM, FCF1, FGF14, FGG, FIP1L1, FKBP2, FOXC2, FRS2, FRS3, FTO, GABBR1, GABRA1, GIMAP4, GNAL, GNAT1, GPR171, GRIK3, HAUS3, HDLBP, HIC1, HINT1, HIPK1, HK3, HLA-A, HMGN4, HNRNPUL1, HOXA3, HOXB6, HRH4, HSPA6, ID2, IFIT1, IGFBP2, IL10RA, IL3RA, IL5, JMJD6, KALRN, KIF2A, KLRD1, KRT17, LGALS1, LILRB1, LPAR3, LZTR1, MAPK12, MAPK13, MARCO, MAX, MBD4, MED6, MFN1, MGAT2, MGST3, MKRN2, MN1, MPO, MSL3, MSR1, MT2A, MYH1, MYH7, MYL3, MYL6, MYOZ1, NACA, NCF4, NDFIP1, NDUFS2, NDUFS3, NDUFS8, NOTCH4, NPPA, NRAP, NUFIP1, NUSAP1, NXPH3, OGN, OSM, OXA1L, P2RX7, PAK2, PAPPA2, PAX5, PCOLCE, POLR3E, POU3F1, PPP1R13L, PPP3R1, PRDX4, PRELP, PREPL, PRTN3, PSMC5, PTPN7, RABGGTA, RBM34, RIBC2, RNASE2, RO60, RPL5, RRH, S100A8, SAMSN1, SERPINA6, SF3B4, SF3B5, SIGLEC8, SIRPG, SLC25A44, SLC66A1, SMAD2, SNRNP70, SNUPN, SOX15, SOX18, SPATS2, SRC, SRP9, ST14, STARD7, STIL, STX4, SYPL1, SYT11, TAOK2, TCL1B, TLL2, TMEM147, TMEM39A, TMEM39B, TNFSF14, TPO, TRADD, TRAF1, TRIP11, TSHB, TSPAN13, TXNL1, UPK3A, UQCRC2, WBP11, YLPM1, ZFPL1, ZMYM4, ZNF154, ZNF32, ZNF638, ZNF639

Column: 13059_2017_1349_MOESM3_ESM.xlsx-xCell_signatures_txt-Unnamed_35
Caption: and innate immunity cells, hematopoietic progenitors, epithelial cells, and extracellular matrix cells (Additional file **3**)  The 489 cell type gene signatures. (XLSX 417 kb)
Genes (176): ACBD4, ADAMTS8, AGFG1, AHSP, AKR1C4, ANKRD55, ARHGEF15, ASPN, ATP6V0E1, ATXN7L1, B3GNT3, C5orf15, C7orf25, C8B, C9, CBY1, CCL8, CCR9, CD164, CD200, CDK10, CFP, CHMP7, CNIH4, CNOT8, COL5A3, CPN2, DAPK2, DEF8, DHX34, DLEC1, DLGAP5, DPPA4, DSP, EIF2B5, ELOC, ENTPD5, ESPL1, FCRL2, FIP1L1, FLNC, FN1, GABBR1, GABRA1, GABRG3, GH2, GMIP, GPD1, GYS2, HLA-DPA1, HLCS, HMOX2, HOXB9, HOXD3, HPD, IFIT3, IFT38, IGFBP3, IL10RA, IL12RB1, IL9, ITGAL, ITPR1, KIF22, KLRG1, LAD1, LILRB1, LMTK2, LONRF3, LTB4R2, MAPK13, MCF2L2, MEA1, MIF, MMP17, MMP25, MORC2, MS4A6A, MT2A, MTHFD2, MTIF2, MYBPH, MYH2, MYL1, MYL4, MYOG, NDEL1, NDUFB4, NDUFS5, NDUFS6, NEDD8, NEUROG1, NFS1, NMUR1, NOVA2, P2RX7, P2RY10, P4HB, PADI4, PCDHA10, PDE4A, PDE6H, PDGFRA, PGAM2, PIMREG, PNOC, POLR3E, POMGNT1, POU3F3, PPM1F, PRDM4, PRDX1, PRDX6, PRG2, PSMD10, PSMD8, PTPN6, PTPRC, PYY, RAP1GAP2, RBL1, RFC1, RIC3, RMND5A, RNASE3, RNF41, ROBO4, RPUSD2, RSRC2, RYR3, S100A9, SCAMP1, SDCBP, SELE, SFXN3, SIRPG, SIX6, SKIC3, SLAMF1, SLC13A2, SLC2A4, SLC30A4, SLC30A5, SLC5A7, SMR3B, SOCS3, SOX18, SSB, ST14, STXBP2, TADA2A, TAF15, TERT, TEX12, TFCP2L1, TGM5, THAP1, THAP3, TIMM44, TM2D3, TMEM70, TNFRSF4, TNPO1, TRPM6, UBA1, USP36, USP47, VAMP8, VASP, VIM, WDR6, WWP2, ZIC3, ZNF134, ZNF37A, ZNF750

Column: 13059_2017_1349_MOESM3_ESM.xlsx-xCell_signatures_txt-Unnamed_36
Caption: and innate immunity cells, hematopoietic progenitors, epithelial cells, and extracellular matrix cells (Additional file **3**)  The 489 cell type gene signatures. (XLSX 417 kb)
Genes (176): ACTR1A, ADAM21, AGK, ALG13, ANKRD1, ANKRD55, ARHGAP17, ARMH3, ARPC1A, ARPC5L, ATP6V1F, BAG2, BEST1, C11orf16, C8G, CBY1, CCL17, CD84, CD96, CDC50B, CEBPA, CFP, CLDN14, CPB2, CRP, CRTAM, CRYZL1, CUX2, CYSLTR2, DAPP1, DTL, FAM174C, FBXO21, FCRL2, FMO1, FN1, FZD2, GABRA1, GABRB2, GALR2, GIMAP4, GNA13, GNB3, GNG3, GRIA4, GSTO1, HCRTR2, HES2, HIPK1, HLA-DRA, HNRNPF, HNRNPH3, HNRNPM, HOXD11, HSP90AB1, HSPA6, IBSP, ICOS, IFNG, IFT54, IGFBP5, IL10, IL13, IMPDH1, IP6K1, IRF4, JMJD6, KCNC1, KDELR1, KHSRP, KIF14, KLRB1, KRT6C, LAG3, LAMA3, LAMB4, LAMP1, LILRA5, LONRF3, LZTR1, MARCO, MBOAT7, MLX, MLXIP, MMP19, MMRN1, MRPL17, MSL3, MVD, MYBPH, MYL2, MYL6, NCDN, NCOR1, NEK2, NNAT, NOS2, NRAP, OBSCN, OCRL, P2RX7, PAPPA2, PARP11, PDCL, PDE3A, PDE6A, PDGFRB, PEX14, PFN1, PHKG1, PIK3R2, PKIA, PLD2, PLP2, PLS3, PLXDC1, PNLIPRP1, PNMA8A, PNP, PRDM2, PRKAR1A, PRMT5, PTH1R, PTPN12, PTPN7, PTPRA, PTPRCAP, RAB8A, RALA, RAMP3, RASIP1, RGS1, ROBO4, RPS3, RRAS2, RRP1, RRP15, RRS1, S1PR2, SCAMP1, SCRG1, SCRN1, SEC62, SELP, SERPINA6, SH3GL1, SLC38A10, SLC38A7, SLC49A3, SLC4A1, SLC5A5, SNTB2, SNX1, SOX15, SPATS2, STUB1, TAL1, TAPBP, TBK1, TEC, TMEM222, TMUB2, TP63, TXN, UBA5, UBE2Q1, UCP2, UNC119B, USP10, VTI1B, WDR74, XPC, ZDHHC18, ZFYVE9, ZNF154, ZNF335

Column: 13059_2017_1349_MOESM3_ESM.xlsx-xCell_signatures_txt-Unnamed_37
Caption: and innate immunity cells, hematopoietic progenitors, epithelial cells, and extracellular matrix cells (Additional file **3**)  The 489 cell type gene signatures. (XLSX 417 kb)
Genes (167): ADI1, ADM2, AKR1C4, AKR7A2, ARTN, ASAP3, AURKA, C9, CCL19, CD163, CD93, CDH19, CDKN2AIP, CDO1, CGRRF1, CLDN14, CLEC3B, COQ10B, CORO7, CPN2, CXCR2, CYB5A, DIDO1, DIPK2B, EBF2, FAM168B, FAM193B, FANCI, FOXO4, FSHR, FST, FZD2, G0S2, GABRB2, GABRG2, GALNT8, GATA6, GGA2, GOLGB1, GPATCH8, GPR3, GRM2, HDAC6, HIPK1, HLA-DRB1, HMGN4, HNRNPU, IDUA, IFNG, IGFBP2, IGFBP6, IL10RA, IL12RB1, IL2RA, IQSEC2, ISG20, ISLR, ITGAL, ITGB1BP1, KCNMB1, KIF5C, KLRD1, LAMB3, LEPROTL1, LGALS1, LST1, LTK, LY86, LYPLA1, MAB21L2, MAPK13, MAPK8, MARCO, MED7, MFN1, MRPS2, MRTFA, MRTFB, MYL3, MYO7A, NDUFA8, NDUFC2, NEUROD2, NFATC4, NOTCH4, NPAS1, NT5DC3, ONECUT1, OTUD7B, P2RY14, P4HB, PARP11, PCMT1, PCNA, PCNT, PDCL, PDE6H, PEX19, PGGT1B, PGM1, PLA2G2D, PLCH2, PLN, PLP2, PLXDC1, PLXNB3, POLR2A, POLR2J, POU4F2, PPP1R3A, PTEN, PTGER3, PTPRC, PUM1, PVRIG, RABGGTA, RANGAP1, RASIP1, RECQL5, RIC3, RNF41, RPN2, RPS24, RPS6KC1, RRP8, RRS1, SELPLG, SEMA6B, SIX5, SKIC3, SLC30A4, SLC49A3, SMARCD1, SMC6, SNX2, SNX3, ST14, STAM2, STIL, STX4, SUPV3L1, TMEM115, TMEM185B, TMEM40, TOP2B, TOX4, TPSAB1, TRAF3, TRMT61A, TUFT1, TUT4, UBA5, UBE2O, UBXN2B, UROD, USP7, UTP20, VAV2, VPS53, WASHC5, WDR59, WRAP53, YIF1A, ZC3HAV1, ZNF202, ZNF548, ZRSR2

Column: 13059_2017_1349_MOESM3_ESM.xlsx-xCell_signatures_txt-Unnamed_38
Caption: and innate immunity cells, hematopoietic progenitors, epithelial cells, and extracellular matrix cells (Additional file **3**)  The 489 cell type gene signatures. (XLSX 417 kb)
Genes (168): ADM2, AKR1C4, ANGPTL4, ARHGAP33, ATG9A, BAG3, BAHCC1, BMS1, CA14, CA5B, CABIN1, CBLL1, CCL23, CCR9, CD84, CDC50B, CIAO1, CIRSR, CLCA2, COLQ, COPS7A, CORO2A, CPB2, CRP, CUBN, CUL7, CYP2A6, DCTN6, DNAJB1, DNAJC2, DOK5, DPEP2, DUSP14, DYNLL1, FBXL8, FBXO24, FBXW11, FGD6, FNBP4, FYCO1, GABRA4, GABRB3, GAD1, GATA6, GCC1, GLI2, GMEB2, GP9, GPR137, GPR171, GRB2, GUCA2B, HAMP, HIPK1, HLA-F, HRH4, HS3ST2, IFNB1, IGFBP4, IL10RA, IL12B, IL2RA, IL2RB, IPO5, IRF3, ITGB7, ITGB8, KDELR1, LAG3, LAMA4, LAMC2, LDHAL6B, LPL, LRRC15, LTBR, LY86, LYVE1, MAPK12, MAPK13, MCM10, MCM9, MMRN2, MPL, MRPL17, MRTFA, MRTO4, MYOD1, NCK2, NDST2, NDUFB4, NFE2L2, NNAT, NPM1, NPPA, NSMAF, NUP214, OCRL, OR7A5, OSBPL7, P2RX7, PF4V1, PGAM2, PIK3CG, PKLR, PLD2, PLXDC1, PNMA8A, PNP, POLR2F, PPIB, PPP1CB, PPP1R3C, PPP2R1A, PPP3R1, PRELP, PRKCB, PRMT1, PSMD10, PTGIR, PTPRCAP, PTPRZ1, PURG, PYGM, QDPR, RENBP, RETN, RNASE2, RRM1, S100A11, S1PR2, SCRN1, SERPINA6, SH2D1A, SHISA6, SIPA1L3, SLC17A6, SLC1A2, SLC30A4, SMAD2, SMAP1, SMARCC2, SMARCE1, SMC4, SMC6, SNPH, SPN, SRP9, STK25, STX4, SUV39H1, TATDN2, TCL1A, TECPR2, TOP2A, TP63, TRH, TTLL5, TUB, TXNL4A, UBQLN2, VTI1B, WDR11, WNT7B, XPOT, YAP1, ZBP1, ZNF197, ZNF208

Column: 13059_2017_1349_MOESM3_ESM.xlsx-xCell_signatures_txt-Unnamed_39
Caption: and innate immunity cells, hematopoietic progenitors, epithelial cells, and extracellular matrix cells (Additional file **3**)  The 489 cell type gene signatures. (XLSX 417 kb)
Genes (157): AAK1, ABCC2, ABI2, ACAP1, AGPS, AKAP8L, ALG8, AMOTL2, AP1M2, AP3D1, ARHGEF11, ARTN, ASAP3, ASTE1, ATP6V0E1, BCAP31, BTG2, CASS4, CCL1, CCR10, CD14, CDC14A, CDO1, CENPN, COL14A1, COPS7B, CPN2, CSTF2T, CUL1, CYB5A, CYP2A7, CYSLTR2, DIPK2B, DLEC1, DPEP2, EDF1, EIF3E, ERLIN1, EXOC1, FAM124B, FCRL2, GABRG2, GABRQ, GAD2, GBP2, GCC1, GFI1B, GJC2, GNAO1, GPR65, GRIK4, GRIN1, H2AX, HSPB7, HTR1B, ICOS, IFI16, IGF1, IGFBP5, IL2RB, IL4, IMPDH1, IQGAP1, ITGAL, ITPKB, KHDRBS2, KIAA1614, KIF2A, KRT19, LAIR2, LMAN2, LONRF3, LOX, LPAR3, LSR, LTB4R2, LY86, LYL1, MAN2C1, MAPK3, MARCO, MCF2L2, MMP9, MT3, MTCH1, MTR, MUL1, MYCT1, MYOG, MYOT, NDUFS4, NGDN, NOP16, NOP53, NPPC, NPY, NUDCD3, P4HB, PARK7, PDE3A, PHKB, PHKG1, PLCG1, PLCH2, PLEK, PNMT, POP5, PPIB, PPP1CC, PPP2R2A, PRDX1, PRG2, PSME1, PTGIR, PTGIS, PTPN12, PTPRA, PXDN, PYY, RAB1A, RAPSN, RASL12, RGS13, RNGTT, S100A11, S100A12, SELE, SELP, SELPLG, SEMA6C, SERPINB10, SH2B1, SH3GL2, SIX5, SLAMF1, SLC6A12, SMAD5, SMG7, SNRPF, SPTLC1, SSB, SUMO3, TACC3, TCL1A, TCP1, TFEC, TRAF3IP3, TREML2, TRPM6, TSTD2, TUBG1, UBB, USP15, VPS33A, YIPF6, ZBP1, ZBTB1

Column: 13059_2017_1349_MOESM3_ESM.xlsx-xCell_signatures_txt-Unnamed_40
Caption: and innate immunity cells, hematopoietic progenitors, epithelial cells, and extracellular matrix cells (Additional file **3**)  The 489 cell type gene signatures. (XLSX 417 kb)
Genes (159): ACTR3, AGPAT4, AHDC1, AKR1C4, ANKRD11, ANKRD34C, AP3B1, AP3D1, ARHGEF11, ARHGEF15, ARPP21, ASH2L, ATP6V0D1, BCAP31, BTNL8, C19orf53, CAMKK2, CCL7, CDC50B, CDO1, CDS2, CENPO, CEPT1, CLCA2, CLEC1A, CORIN, CPB2, CTSO, CYP2A6, CYP2C8, DDX31, DENND1A, DNPEP, DOC2B, DOK5, DPEP3, EXOC7, FAF2, FBXO40, FGFBP1, FKBPL, FLRT3, GAD1, GEM, GGNBP2, GIMAP6, GK2, GNG3, GRB14, GRIN2A, HDC, HDLBP, HTR5A, IFI27, IL4, IL5, IPCEF1, IRF4, ISLR, ITGB1BP1, ITGB3, ITK, KCNJ13, KCNMB1, KDM3A, KIF11, KLRB1, KTN1, LOXL1, LRTM1, MAN2C1, MAP3K6, MAPK3, MARCO, MARK3, MBD4, MEN1, MIF, MKS1, MMRN2, MORC2, MRFAP1L1, MYCT1, MYOZ2, NCDN, NCR3, NDUFA5, NDUFS5, NEK4, NETO2, NGFR, NOP56, NOS2, NPTX1, NR2C1, NRAP, NUBP2, PABPC4, PDE4A, PEX19, PHF3, PIK3C2A, PITX3, PNMA3, PNN, PNOC, PODNL1, POLE2, POU2F2, PPP1R3A, PPP2R5D, PRKAR1A, PRKG1, PRPSAP1, PTN, PTPN11, RAB25, RAB3IL1, RALA, RAPGEF6, RB1, RELA, REM1, RER1, RGS9, RPL3L, RRH, RXRB, S1PR4, SELPLG, SEMA6B, SGCD, SGSM2, SH3GL1, SH3GL3, SLC10A3, SLC1A2, SLC35F2, SMC6, SNAPC4, SPIB, SPIN1, SPN, ST7, STRN4, STX4, STXBP3, SYN3, TAF6L, TCL1B, TEC, TM2D3, TNRC6B, TRADD, TRAT1, TSPAN13, UMPS, USP48, ZFPL1

Column: 13059_2017_1349_MOESM3_ESM.xlsx-xCell_signatures_txt-Unnamed_41
Caption: and innate immunity cells, hematopoietic progenitors, epithelial cells, and extracellular matrix cells (Additional file **3**)  The 489 cell type gene signatures. (XLSX 417 kb)
Genes (152): ABCB9, ACAP1, ADM2, AKR1C4, ASH2L, ATP6AP2, ATP6V1F, AXIN1, BAIAP2, BAIAP3, BMP10, CCL7, CCL8, CCR9, CD163, CDCA3, CDK13, CLEC3B, CLP1, COL5A3, CPB2, CPS1, CYP2A6, CYP2A7, CYP2C9, DNAJC4, DPP8, EID1, ELOC, EMILIN1, EPS8L1, FRS2, FXYD7, GABRQ, GAD2, GIMAP6, GNAT2, GNG11, GNL2, GPM6A, GRM4, H4C3, HOXA3, HPSE2, HS3ST2, HSF4, HUWE1, IFI35, IFNA1, IL12RB1, IL18RAP, IL5, JAK3, KANK3, KCNAB3, KCNJ15, KCNMB1, KDELR1, KIF22, KIT, KLHL3, KLRD1, KRI1, KRT10, LEPROTL1, LGALS1, LILRA1, LILRB1, LST1, LTBR, LUM, MAP3K10, MARK3, MKLN1, MKRN2, MMP25, MMRN1, MORC2, MRPL12, MT2A, MTDH, MYCT1, MYO3A, NAA16, NDEL1, NDFIP1, NEFM, NOP53, NPPA, NT5DC2, NTRK3, NUDT9, P2RY10, PABPC4, PAK1IP1, PCDH12, PCNT, PFDN5, PLCH2, PLS3, PLVAP, PLXNB3, PPIH, PPM1A, PPP6C, PPWD1, PRG2, PRM1, PSMB7, PTGDR, PTGIR, PTPRN, PTTG2, PURA, PYGM, QDPR, RALA, RENBP, RGS11, RNASET2, RRS1, S100A14, S1PR2, S1PR4, SACM1L, SERPINB2, SETD2, SGCA, SH2D3A, SIVA1, SLAMF1, SLC18A2, SLC6A12, SMARCD1, SNTB2, SOX11, SPAG16, SPRING1, STAG3, TBX21, TEC, TERT, TFCP2L1, TMSB10, TRH, TSHB, UNC119B, USP19, USP36, VPREB1, ZBTB16, ZNF428

Column: 13059_2017_1349_MOESM3_ESM.xlsx-xCell_signatures_txt-Unnamed_42
Caption: and innate immunity cells, hematopoietic progenitors, epithelial cells, and extracellular matrix cells (Additional file **3**)  The 489 cell type gene signatures. (XLSX 417 kb)
Genes (152): ABCC2, ACAP1, ADAT1, AFG3L2, AGPAT4, AKAP13, AMZ2, ANAPC13, AP1M2, ARPC4, ARPP21, ATP6V0D1, BAIAP3, C1orf116, CCDC25, CCL1, CCL18, CCL22, CCL8, CD101, CD163, CD93, CDKN2AIP, CFH, CLIP1, CORO7, CPS1, CROCC, CRTAC1, CYP2B6, CYP2C8, CYP2J2, DDX50, DEK, DNAJC7, EHMT2, EMCN, EMILIN1, ESYT1, FBRS, FBXL8, FERMT1, FEV, FGF18, FGFBP1, GDF5, GFI1B, GIMAP6, GLMN, GNAO1, GNRHR, GPM6B, GRM7, GSTO1, HES2, HOXA4, IDUA, IGF1, IGLL1, IL12RB1, IL13, IL21R, IMP4, KALRN, KANK3, KCNAB3, KIF22, L1CAM, LAD1, LAG3, LAIR1, LEP, LRRC15, LSM14A, LSM6, LTC4S, LYL1, MAP1A, MAP3K13, MAP3K3, MBOAT7, MMP11, MSH3, MTCH1, MYO1F, MYO3A, NEFH, NFATC4, NUMB, ODC1, PCDH8, PGAM2, PGF, PGK1, PIKFYVE, PLVAP, POLR1G, PPM1A, PPP2R2A, PRKACA, PRKG2, PSMC5, PSMD1, PTCH2, PTGER3, PTPRS, RAB1A, RAD21, RAD23B, RAD51, RAD54L, RALB, RAPSN, RARRES1, RARS1, RBM5, RECQL5, RNF121, RRS1, SDS, SGCG, SIGLEC1, SIT1, SLC9A6, SMARCE1, SNF8, SNPH, SNRNP70, SOS1, SP110, SPIN1, SVEP1, TARBP2, TF, TMEM135, TNFRSF12A, TNK1, TOP2B, TOR1AIP1, TRAT1, TRH, TUBB1, UBA5, UBE2D1, USP10, USP33, VSX1, WDR4, WWP2, ZBTB22, ZDHHC18, ZFP37

Column: 13059_2017_1349_MOESM3_ESM.xlsx-xCell_signatures_txt-Unnamed_43
Caption: and innate immunity cells, hematopoietic progenitors, epithelial cells, and extracellular matrix cells (Additional file **3**)  The 489 cell type gene signatures. (XLSX 417 kb)
Genes (143): ABCD4, ACBD4, ADAM20, ANKRD55, ARHGAP15, ATF6, ATP6AP2, BCAP31, BTN2A1, CBY1, CCL19, CCL7, CCNB2, CD164, CEP350, CER1, CILP, CLDN6, CLEC3B, COPZ1, CORO7, COX5A, CPB2, CRYM, CYP2C8, CYP2C9, CYP3A5, DIPK2B, EIF4E2, EIPR1, ESYT1, EXOC7, FSD1, GALNT8, GNG3, GPR171, GPX5, GRIA2, GUCA1B, HMGXB3, HNRNPA0, HOXA6, HOXB2, ICOS, IFIT2, IL12B, IL13, IL5RA, INPP4A, JMJD1C, JOSD1, KANK3, KCNN3, KDELR2, KLRG1, KTN1, LAIR2, LAMA5, LAMB4, LARP7, LEPROTL1, LILRB4, LIN7C, LRRC36, LST1, LTBR, LTK, LY86, LYVE1, MAN2C1, MAP3K11, MAPK6, MBP, MDK, MED31, MMP28, MPZL2, MSH3, MYOF, NBR1, NCAPG, NDUFB1, NELL1, NKG7, NME6, NPLOC4, P4HB, PCDHA5, PGM1, PICK1, PIK3R2, PLXNA2, POLDIP3, POLR3E, PPY, PSMA4, PSMB7, PSMD10, RAB25, RAB3A, RAB5C, RAD23B, RARRES2, RBM3, RCN2, RFC4, RNF2, RPL3L, S1PR2, S1PR4, SDHD, SDK2, SDS, SELE, SERPINB5, SFXN3, SH2D3A, SIX6, SLC2A4, SOX18, SP140, SPTAN1, SRC, SUMO3, SYPL1, TBX1, THAP1, TMEM40, TNFSF9, TOR1AIP1, TRAT1, TRH, TSR1, TTF2, UBASH3A, UBE2G2, UBXN2B, VTI1B, WDR46, ZBTB22, ZCCHC4, ZNF14, ZNF358

Column: 13059_2017_1349_MOESM3_ESM.xlsx-xCell_signatures_txt-Unnamed_44
Caption: and innate immunity cells, hematopoietic progenitors, epithelial cells, and extracellular matrix cells (Additional file **3**)  The 489 cell type gene signatures. (XLSX 417 kb)
Genes (143): ACSS3, ADAM15, AP1M2, ARFGEF2, ARHGAP33, ARHGEF11, ATF7IP, BAIAP2, BAIAP3, BCL2L11, BTBD7, C1orf116, CALCOCO2, CBLL1, CCL22, CCL8, CD84, CFI, CIAO1, CLIP1, CPN2, CRLF3, CTR9, CYP2C8, CYP2C9, CYP2E1, CYP2J2, DDC, DHRS3, DLEC1, EID1, FGD6, FSD1, FST, FXYD7, GGA2, GNG4, GNLY, GPATCH8, GPR171, GRID2, GRIN2B, HAUS5, HMGXB3, HOXA7, ICOS, IFIT1, IGSF6, IKZF3, IL13, INPP4A, INVS, ITGAL, KCNJ9, KRT10, LCP2, LDHB, LHX1, LILRB4, LMOD1, LMTK2, LY86, MAP2K1, MAP4K5, MARK3, MCM9, MED16, MEST, MINPP1, MITF, MMP26, MNDA, MTO1, MUSK, MYOT, N4BP3, NDUFB2, NEFL, NKRF, NPLOC4, NUP214, NXF1, ONECUT1, OTUD7B, PDCD1, PDE6A, PHKG1, PKP1, PLS3, PNMA3, POU3F1, PRKCG, PRKG2, PRKRA, PRPH2, PSMD1, RAB8A, RAD17, RAG2, RALA, RASL12, RENBP, RGS4, RHAG, RNF6, ROBO4, RPN2, SAMSN1, SDHB, SEC24C, SH2D1A, SIX5, SLCO5A1, SLN, SLTM, SMAD5, SMC5, SNAPC4, SS18L2, SSR2, STAT2, STRAP, SUMO3, TADA2A, TAL1, TCL1B, TEK, TIMCC, TNNT3, TSPAN32, TTF1, TUBA1A, UBA3, UBB, UBE2C, UBE2Q1, USP6, VSIG4, WDR12, WDR74, ZBED2, ZNF35, ZNF471

Column: 13059_2017_1349_MOESM3_ESM.xlsx-xCell_signatures_txt-Unnamed_45
Caption: and innate immunity cells, hematopoietic progenitors, epithelial cells, and extracellular matrix cells (Additional file **3**)  The 489 cell type gene signatures. (XLSX 417 kb)
Genes (141): ACAP1, AKAP6, ATF7IP2, ATXN3L, CCL18, CCL2, CCL24, CCN4, CCR2, CD180, CDKN2AIP, CNOT1, COL14A1, COPS7A, CPS1, CRTAM, CTDSP2, CTNNBL1, CXCL9, CYP2C9, CYP2J2, CYP3A4, CYP3A5, DEFB1, DEPDC5, DHX32, DLGAP5, EMILIN1, FBXL8, FKBP15, FXYD3, G6PC3, GPM6A, GRIK1, GRM6, HOXA10, HP, HRH4, HS3ST2, HS3ST3A1, HSPH1, IFIT3, IFT38, IGFBP2, IKZF1, IL21R, IMPG1, INVS, IPCEF1, ITGAL, ITGB7, KCNJ13, KIF18A, KIF4A, LIF, LILRB2, LIM2, LONP1, LTB4R2, LUZP4, LY86, MAN2C1, MAP3K3, MAP3K7, MARCO, MARF1, MASP1, MEA1, MFAP4, MGA, MIF, MNT, MPHOSPH6, MPZL2, MYBPH, NDUFS6, NOP53, NPPC, NPRL2, PDE6H, PLCG1, PODNL1, POLR2F, POU3F2, PPP1R13L, PPP1R3A, PRDX3, PSMD2, PTGIR, PTPRA, RAB11FIP1, RANGAP1, RAPGEF6, RASIP1, RCN2, RENBP, RGS1, RGS13, RHD, RNASE2, RPAP2, RPL5, RRM1, RYK, SGCA, SH2D1A, SNTB2, SNX17, SNX2, SPATA7, SPC25, SPEG, SPTB, SRC, ST8SIA4, STAB1, TAF10, TBX1, TCL1B, TIE1, TMEM147, TMEM59L, TNFRSF10B, TNFRSF13B, TRAF1, TRPC4AP, TRPM1, TRPM6, TUSC2, UBA2, UBE2O, UMPS, USP39, WDFY3, WDR43, XPOT, YLPM1, ZNF207, ZNF32, ZNF750, ZNF771

Column: 13059_2017_1349_MOESM3_ESM.xlsx-xCell_signatures_txt-Unnamed_46
Caption: and innate immunity cells, hematopoietic progenitors, epithelial cells, and extracellular matrix cells (Additional file **3**)  The 489 cell type gene signatures. (XLSX 417 kb)
Genes (136): ADI1, AIPL1, ALS2CL, ARFRP1, ARHGEF11, ARHGEF15, ARPP21, ATXN2, BCCIP, CCL19, CDK5RAP1, CIZ1, CLDN5, CLEC1A, CLIP1, COL5A3, CPNE6, CRTAM, CXCL12, CXCR6, CYP2C19, CYP2E1, CYP3A5, DCTN4, DDC, DEPDC5, DIO1, DOK2, ELOC, ERP29, FAM193B, FASTK, FST, GATC, GJB4, GRIA2, GRM1, HAMP, HCRTR2, HNRNPA3, HOXA11, HSPB7, HTN3, IER3, IGFBP3, IKZF1, IL26, IQSEC2, IRF4, ITGB7, KBTBD4, KLF1, KLRG1, KRT12, LAG3, LILRA2, LRRC59, LSM1, LTA, LUZP1, MAP3K11, MAP3K6, MED13L, MELK, MEN1, MGP, MLN, MMP8, MTF1, MXD3, MYF5, MYL2, MYO1F, NCAPH, NDFIP1, NKG7, NPTX1, NYX, OR7A5, PARP11, PDCD6IP, PDHX, PDX1, PF4V1, PKP3, PMS1, POU3F3, PPL, PSMB1, PSMD10, PTGIR, PYGM, RAB25, RAB5A, RBM15, RBM25, REC8, RGS13, RNASE3, RNF2, RPA3, RPL4, RPL8, RPRD2, RRAS2, RXRB, SEC16A, SGCG, SLC1A2, SLC6A7, SMAD2, SMAD6, SNAPC2, SPINT2, SSX3, STAG3, STAP1, STX4, TAL1, TARBP2, TBCC, TCL1B, TEK, TGOLN2, TNFRSF4, TNNC2, TRAT1, TRIM45, VPREB1, VSIG4, VTI1B, WASHC4, WDR82, ZBTB11, ZFPL1, ZNF35

Column: 13059_2017_1349_MOESM3_ESM.xlsx-xCell_signatures_txt-Unnamed_47
Caption: and innate immunity cells, hematopoietic progenitors, epithelial cells, and extracellular matrix cells (Additional file **3**)  The 489 cell type gene signatures. (XLSX 417 kb)
Genes (136): ACAP2, AMZ2, ARHGAP15, ARID1A, ARL4C, B3GALT2, BZW2, CABP1, CAMKK2, CCL24, CCL7, CD160, CD93, CEPT1, CFP, CHMP2A, CIAPIN1, CIRSR, CLEC5A, CYP20A1, CYP2C8, CYP3A4, DAO, DEFB1, DIO1, DNAJB14, DPY19L4, DPYS, DYNLRB1, EFR3A, ELOC, FBXL8, FOXP3, FXYD7, GINS1, GRIA3, GRM7, GTPBP4, GUF1, HLA-DPB1, HOXB6, HPS5, HS3ST2, HSPB7, HSPH1, HTR1D, IGFBP5, IRF7, ITIH3, KCMF1, KIF2A, KLK8, KRT19, KRT6C, LAIR2, LILRB4, LILRB5, LSM6, MAGOH, MAP3K10, MED16, MITF, MKI67, MLC1, MLLT1, MNDA, MRPL17, MRPL3, MSL3, MX1, MXD3, MYL7, MYLK, MYOD1, NFATC4, NFE2L2, NTRK1, OMG, PABPC3, PCDH12, PHKB, PKIA, PMPCA, POLG, PPP1R13L, PRSS8, PSMB4, PSRC1, PSTPIP1, RAB11FIP2, RAD23A, RALA, RASA2, RELA, RNF41, RPA1, RPL5, RPN2, RPS3, RPS6KA4, RRH, RRM1, S100A14, SCAMP2, SFRP4, SGCD, SIRPG, SIT1, SLC18A2, SLC2A4, SLC6A12, SMC6, SSR1, STAP1, TAF12, TBC1D5, TBX1, TCF20, TEC, TIE1, TNNI1, TPM3, TRAT1, TRIM48, TSLIG2, TSLIG3A, TSPAN32, TXN, TYROBP, UBASH3A, VPREB3, XPO1, ZBTB16, ZNF134, ZNF629, ZNF780B

Column: 13059_2017_1349_MOESM3_ESM.xlsx-xCell_signatures_txt-Unnamed_48
Caption: and innate immunity cells, hematopoietic progenitors, epithelial cells, and extracellular matrix cells (Additional file **3**)  The 489 cell type gene signatures. (XLSX 417 kb)
Genes (134): ADAMDEC1, BAG3, BCKDK, BCL2L11, BSN, CABIN1, CARS2, CBLC, CCL18, CCL25, CD163, CD164, CD244, CD300A, CDK2AP1, CERT1, CLDN5, CLIP1, COQ2, CTDSP2, CYP2C9, CYP3A5, DDC, DEK, DIDO1, DIO1, DIPK2B, DLK2, DPEP3, DPYS, DYNLT1, EHHADH, EMCN, EMILIN1, EPN1, FKBP15, FXYD7, GDAP2, GIMAP6, GINS4, GRID2, HNRNPUL1, HOXB8, HSD3B2, HSPB7, HTR1E, ID2, IFT27, IGFBP6, IKZF1, ISG20, ITIH4, KHDRBS2, KIF22, LCP2, LILRB1, LLGL1, LRRC15, MAPK12, MAPK8, MLX, MMP7, MNT, MSH3, MX2, NAP1L3, NDUFA10, NFATC4, NFKB1, NKG7, NUCLEOLIN, NXPH3, OCRL, OLFML2A, OSBPL7, P2RY4, PACS1, PADI4, PARK7, PCDH9, PCDHGA11, PCNT, PDLIM1, PITX3, PKP3, PLP2, PLXDC1, PNMA3, POLR1G, PPP2R5C, PROCR, PSMB5, PTHLH, RANGAP1, RAPSN, RNF4, RPL15, RPS6, RRM2, RSL24D1, SCAMP2, SDS, SELP, SGCG, SLC11A1, SLC14A1, SLC6A12, SLN, SNRNP70, SP140, STARD7, TEK, TESK1, TFRC, TJP1, TNNT3, TNPO3, TPSAB1, TRA2A, TRIM32, TROAP, TTF2, TTLL4, TTLL5, UBASH3A, UFD1, UFSP2, UQCRC2, USP36, VPREB3, WBP11, ZBTB17, ZC3HAV1, ZNF593

Column: 13059_2017_1349_MOESM3_ESM.xlsx-xCell_signatures_txt-Unnamed_49
Caption: and innate immunity cells, hematopoietic progenitors, epithelial cells, and extracellular matrix cells (Additional file **3**)  The 489 cell type gene signatures. (XLSX 417 kb)
Genes (131): ADAMDEC1, AGPS, AMZ2, ARFRP1, ARHGEF11, ARL6IP4, ARPC4, ATP6V1H, ATXN2L, C1orf116, C5orf15, CBX3, CCDC87, CD101, CD300C, CDK5RAP1, CELSR1, CLDN11, CLDN5, CLEC4E, CYP2E1, CYP7A1, DIO1, DPPA4, DPYS, EHHADH, EIF3A, ELF3, ELL, FBXL8, FN3KRP, FXYD7, GALR2, GDF5, GGNBP2, GPR137, GPR171, GRIK1, HAP1, HAUS3, HOXB9, HSPH1, HTN3, HTR6, IKZF3, ITGA7, ITGB8, ITPR1, ITSN2, KCNJ10, KLF1, KLHL9, KLK8, LAG3, LILRB4, LIM2, LRRTM4, LTC4S, MKRN2, MMRN2, MORC2, MYLK, MYO1F, MYO5A, MYOF, N4BP3, NCAPH, NCOA4, NDUFS5, NEK2, NFKBIB, NFKBIL1, OGN, PCP4, PDCD1, PDE6A, PHKG2, PLXDC1, PNPLA6, PPM1A, PPP1CB, PRF1, PSMC5, PSRC1, PTPRZ1, RARS1, RNF103, RNH1, RPL3L, RPS19, RYR3, S100A10, S100A2, SAC3D1, SDHB, SELE, SHMT2, SIGLEC1, SKIC3, SLC4A5, SLC5A2, SLC6A4, SOS2, SOX18, SP140, SPARC, SPR, SPTB, STAG3, STIL, TAB1, TDRD7, TIE1, TNXB, TRAF1, TRAF3, TRIM10, TRIM29, TSLIG2, TSTD2, TTN, UBQLN2, UFD1, USP47, VAMP8, VSIG4, VWF, WDR6, WNT16, ZKSCAN5, ZNF639

Column: 13059_2017_1349_MOESM3_ESM.xlsx-xCell_signatures_txt-Unnamed_50
Caption: and innate immunity cells, hematopoietic progenitors, epithelial cells, and extracellular matrix cells (Additional file **3**)  The 489 cell type gene signatures. (XLSX 417 kb)
Genes (127): AFF3, ARHGAP15, ATP6AP2, BCAP31, CA5B, CASS4, CBLC, CBX2, CCDC47, CD300A, CDC123, CILP, CLDN5, CLIP1, CNOT1, CUL1, CWF19L1, CYP3A4, CYTH2, DIO1, DIPK2B, DNAI2, DNAJC7, DPYS, EFR3A, EHHADH, ENPEP, EPHX1, FGFBP1, FGL2, FIP1L1, FRS2, GGA2, GRM1, HDAC3, HDHD5, HIPK1, HOXC10, HSP90B1, IBSP, INHBC, ITPKB, KBTBD4, KCNC1, KCNN1, KLK5, LAIR2, LAPTM4A, LMOD1, LTA, LY86, MAG, MARCO, MMP28, MRTO4, MYCT1, NAA16, NEK4, NKG7, NONO, NRAS, NUBP1, OCRL, OGFOD2, OS9, OXTR, PCDHGC3, PDGFB, PFN1, PLCG1, PNOC, PPP2R5C, PPY, PRKACA, PRKG2, PSMD10, PTX3, QRSL1, RBPMS, RCL1, RCN2, RNF41, RNPEPL1, ROBO4, ROM1, S100A12, S100A8, SEC22A, SELP, SERPINI1, SETD4, SH3GL1, SIM1, SLAMF1, SLC2A4, SLC66A1, SLCO1C1, SMC5, SNTG2, SRC, SRP54, STAB1, STAM, SYPL1, TAB2, TAGLN, TBX21, TEX10, THAP1, THAP10, TIMM44, TMED9, TMEM131, TNNC2, TRAT1, TTF2, TUFM, U2AF2, UBN1, UCP3, UQCRC2, VSIG4, VWF, WDR82, ZCCHC4, ZNF205, ZZZ3

Column: 13059_2017_1349_MOESM3_ESM.xlsx-xCell_signatures_txt-Unnamed_51
Caption: and innate immunity cells, hematopoietic progenitors, epithelial cells, and extracellular matrix cells (Additional file **3**)  The 489 cell type gene signatures. (XLSX 417 kb)
Genes (130): AAK1, ALDH1A2, ANKRD55, ARHGAP15, ASPN, ATF7IP, ATP13A1, ATP6AP2, CCDC88A, CCN4, CLEC5A, CLPP, COL5A3, CREBZF, CRLF3, CSRP3, CUL7, CYP3A5, DDX24, DDX4, DPEP2, DPYS, EDC4, EHHADH, ELF3, EPHX2, ERP29, F2, FAM120A, FBXL8, FKBP15, G0S2, GLT8D1, GPR143, GRM7, GTPBP4, H2AZ2, HECW1, HOXD9, HSPB7, IFNAR1, IFT46, IMP4, KCNA5, KCNJ13, KIF5C, LAMA4, LCP2, LCT, LILRA1, MED7, MKI67, MLC1, MRM1, NCDN, NCF4, NCR3, NDST2, NRBF2, NUP160, NUSAP1, OMD, OSM, PAFAH1B1, PAPPA2, PCOLCE, PDE4A, PDGFRB, PEX12, PLAAT3, PLP2, PLVAP, POLE3, POLG, POMC, PPM1F, PRDM4, PRKCG, PRMT3, PSMC5, PTEN, PTGDR, PTGIR, PTP4A2, RASIP1, RPE65, RPL37A, RRP1, RYR3, S100A6, S100A9, SDS, SH2D3A, SH3BP2, SIPA1L3, SIRPG, SLC16A1, SLC24A1, SLC25A31, SMARCD1, SNTB2, SNX3, SOD1, SPAG8, SRBD1, SSR4, STIL, STX4, SUZ12, TAB1, TACR2, TADA2A, TGM2, TIE1, TM9SF1, TMED5, TMEM184B, TNKS2, TNNI1, TPM3, TRAF3IP3, TRIM29, TSPAN2, UBA3, UFD1, USF2, WSB2, XPC, ZBED2, ZNF22

Column: 13059_2017_1349_MOESM3_ESM.xlsx-xCell_signatures_txt-Unnamed_52
Caption: and innate immunity cells, hematopoietic progenitors, epithelial cells, and extracellular matrix cells (Additional file **3**)  The 489 cell type gene signatures. (XLSX 417 kb)
Genes (128): ABCB1, AGPS, AHSP, ANGPTL4, AP1M2, BCL2L13, BIN2, BRPF1, C1orf174, CD244, CD84, CFP, CNOT8, CYP20A1, CYP7A1, DOK3, DYNC2I1, EBF2, EDA2R, EHHADH, ELOC, EPHX1, F2, F5, GIMAP4, GIT2, GNL2, GNPAT, GPSM3, HOXD10, HSBP1, HSPB6, IFNW1, ISCA1, KANK3, KCNJ10, KIT, KLK5, LHX1, LIF, LILRB3, LILRB4, LIM2, MAP3K6, MAP3K7, MAPK12, MARCO, MBTPS2, MEA1, MGAT4B, MNAT1, MYO15A, NDFIP1, NHP2, NOL10, NPTN, NSMAF, OAS1, OGN, OLFML2A, P2RX7, PARN, PCDHB11, PCDHGA11, PDE6D, PDGFRA, PFN2, PJA2, PMPCB, POLD2, POLR3E, POU3F3, PPP2R5C, PRKD2, PSME1, PTGDR, PTPN11, PTPN4, PTPRR, RAPGEF6, RARA, REV1, RRAS2, RRS1, SAMSN1, SCARF1, SCGN, SCN3A, SCRT1, SDC1, SH3BP2, SIRPG, SLAMF8, SLC11A1, SLN, SMARCE1, SOCS3, SP3, SPATA7, SPTA1, SS18, TAL1, TBX5, TCAP, TCF25, TCTN3, TGOLN2, THY1, TM9SF1, TNFRSF13B, TNNT3, TREM1, TRIM3, TRIM46, TRPM1, UBA2, UBAC1, UBE2E1, ULK4, UPF2, UQCR11, USP36, UTP6, VWF, WASHC4, ZNF282, ZNF750, ZZZ3

Column: 13059_2017_1349_MOESM3_ESM.xlsx-xCell_signatures_txt-Unnamed_53
Caption: and innate immunity cells, hematopoietic progenitors, epithelial cells, and extracellular matrix cells (Additional file **3**)  The 489 cell type gene signatures. (XLSX 417 kb)
Genes (121): ABCC9, AGPS, AICDA, AMOTL2, ANKRD55, ANO2, ARHGAP15, ATG9A, ATP2C1, ATP6V0E1, BAG3, CHST5, CLEC3B, CNKSR1, CSDC2, CXCL12, CXCR2, DAO, DNAI2, DNASE2B, EIF3H, ENPEP, EPHX2, ESS2, F5, F9, FBXL4, G0S2, GGA2, GIPC1, GJB4, GMEB2, GTSE1, HOXD11, HRH4, HTR5A, HYAL2, IFT46, IMP4, KCNAB1, KIF5A, KLF1, KLHL9, L1CAM, LILRA2, LILRB5, LOX, LPL, LSR, LTA, MKI67, MLX, MRTFA, MSH3, MUC6, MYOM1, NAA15, NAGPA, NOL7, OAS2, OBSCN, P4HB, PABPC4, PAK2, PCDHGC3, PCID2, PCIF1, PDGFRB, PEX2, PHF7, PHKG1, PKD2L1, PKNOX2, PLAT, PLP2, PPIB, PPID, PRF1, PRPF19, PTGDR, PTPRA, PTPRC, PVALB, QRSL1, RBM39, RNASE2, RNF220, SASH3, SDS, SELE, SFXN1, SGCA, SIGLEC7, SLAMF8, SLC26A4, SMNDC1, SNAPC2, SNAPC4, SORCS3, SORL1, SPAG9, SRP9, STAP1, STX5, SYT5, TAL1, TATDN2, TG, TIMM10, TMEM41B, TNFRSF13B, TPM1, TRAF3IP3, TTN, UBASH3A, UFD1, USP14, USP15, VSIG4, ZBTB6, ZNF471

Column: 13059_2017_1349_MOESM3_ESM.xlsx-xCell_signatures_txt-Unnamed_54
Caption: and innate immunity cells, hematopoietic progenitors, epithelial cells, and extracellular matrix cells (Additional file **3**)  The 489 cell type gene signatures. (XLSX 417 kb)
Genes (121): ACBD3, AGAP2, AIPL1, ANGPTL4, ARID5B, ARPP21, B3GNT3, BCL10, CCR2, CD163, CDC50B, CEP55, CLPB, CPA4, DCLRE1C, DIO1, DPPA4, EHMT2, ENOSF1, F13B, F2, F7, FBP2, FTO, GABARAP, GIT1, GPR85, GPR87, HAMP, HPGD, HSPB6, ICOS, ID2, IL12RB1, ITGB1BP1, KIAA1614, KIF17, KIF2C, KRT2, KRT6C, LAX1, LGALS3, LILRB4, LOXL1, MARCO, MBTPS1, MLLT11, MPL, MS4A5, MT3, MYH4, MYO16, NCOR1, NDFIP1, NEK2, NSFL1C, OCA2, PCDHGC3, PFN1, PGK1, PLN, PLXDC1, PODXL, PPP1CB, PPP2R1A, PRDM11, PRG4, PTGDR, PTGER1, PTPN4, PTPRCAP, RARS1, RBM10, RGS11, RGS16, RGS19, RHCE, S100A6, S1PR2, SDS, SFRP4, SGCG, SH2D1A, SH3GL1, SIGLEC9, SIPA1L3, SKIC3, SLC25A3, SLC30A10, SNTB2, SNX11, SNX5, SOX15, SPCS1, SSB, STAP1, SUPT6H, SURF2, TADA2A, TARS1, TEC, TG, THAP10, TMSB10, TMUB2, TNNC2, TPD52L2, TPM2, TRAF3, TREX1, UBE2Q1, UCP3, UFC1, USP36, USP5, VPS54, VWF, YIF1A, ZKSCAN3, ZNF219, ZZZ3
